Paper: PMC7551062
Source: Rummagene, which extracts columns of genes from supplementary tables. Genes are given as human symbols even where the study used another organism, and not in the table's order.

Column: main.nxml--Scenarios
Caption: Table 5, Table 6, **Table 7**  The computational results for case 3α = 0.80EmissionS1S2S3S4S5S6S7S8S9S10S11S12S13S14S15S16S17S18S19S20S21S22S23S24S25S26S27
Genes (15): PSMD1, RPS13, RPS15, RPS16, RPS17, RPS18, RPS19, RPS20, RPS21, RPS23, RPS24, RPS25, RPS26, RPS27, RPS5
